Paper: PMC8637564
Gene lists read by software from the paper's tables and supplementary files (Rummagene). Names were converted to human gene symbols, whatever the organism studied; row order is not kept.

Column: MOL2-15-3639-s002.xlsx-Table-Unnamed_1
Caption: 406 proteins were identified to be co‐immunoprecipitated with PSMD14 in ovarian cancer cells (Table **S2**)  Table S2. The proteins interacted with PSMD14 were identified by combining co‐IP and mass spectrometry  Click here for additional data file
Genes (315): A2M, ABLIM1, ACIN1, ACTB, ACTN1, ACTN4, ACTR2, ACTR3, ALB, ALPG, ALPP, ANXA2, AP2S1, ARF4, ARF6, ARHGAP17, ARL1, ARPC1B, ARPC2, ARPC5, ARPC5L, ATAD3B, ATP5F1A, ATP6V0C, ATXN2L, C3, C4A, CAPRIN1, CAT, CAV1, CAVIN1, CBX3, CFL1, CFL2, CLIC1, CLPP, COL1A1, CRABP2, CRYBG1, CSTA, DBN1, DCD, DDX10, DDX18, DDX21, DDX3X, DDX5, DDX6, DEFA1, DHX15, DHX30, DHX9, DLST, DSC1, DSG1, DSG2, DSP, DSTN, EEF2, EFHD2, EIF2S3, EIF4A2, EIF4A3, ELAVL1, ENO1, EWSR1, FABP5, FAU, FGA, FLG, FLG2, FLII, FLNA, FLNB, FLOT2, FMR1, FSCN1, FTH1, FXR1, FXR2, FYCO1, G3BP1, G3BP2, GAPDH, GGCT, GNAS, H2AZ1, H2BC11, H4C11, HNRNPA1, HNRNPH1, HNRNPK, HNRNPM, HNRNPU, HRNR, HSP90AB1, HSPA9, HSPB1, HSPD1, IL1RN, IMMT, JUP, KCTD5, KPLCE, KPRP, KRT1, KRT10, KRT14, KRT15, KRT16, KRT17, KRT2, KRT27, KRT31, KRT5, KRT6A, KRT6B, KRT6C, KRT7, KRT74, KRT75, KRT77, KRT78, KRT8, KRT80, KRT83, KRT84, KRT85, KRT9, LARP4B, LAS1L, LCN1, LGALS7, LIMCH1, LMO7, LRRFIP2, LSM12, LUZP1, LYZ, MCRIP2, MDN1, MGST3, MISP, MOV10, MPRIP, MT-CO2, MUC1, MYH14, MYH6, MYH9, MYL12A, MYL3, MYL6, MYO18A, MYO1B, MYO1C, MYO1E, NCBP2, NCCRP1, NES, NEXN, NINL, NOLC1, NONO, NPM1, NT5DC3, NUCLEOLIN, NUFIP2, PABPC1, PABPC4, PACSIN3, PDLIM5, PDLIM7, PFN1, PGAM5, PHB2, PHLDA2, PIP, PKM, PKP3, PLEC, PRDX1, PRRC2C, PRSS1, PRSS3, PSMA8, PSMD11, PSMD12, PSMD13, PSMD14, PSMD3, PSMD6, PTBP1, RAB10, RAB13, RAB7A, RACK1, RAN, RAP1B, RAP2A, RBBP4, RBM14, RBM8A, RHEB, RHOF, RPL11, RPL13, RPL15, RPL18, RPL19, RPL22, RPL23, RPL23A, RPL27A, RPL28, RPL29, RPL3, RPL30, RPL31, RPL34, RPL35, RPL35A, RPL36A, RPL38, RPL7A, RPL8, RPL9, RPS10, RPS11, RPS12, RPS13, RPS14, RPS16, RPS18, RPS2, RPS20, RPS23, RPS24, RPS25, RPS27A, RPS29, RPS3, RPS3A, RPS4X, RPS5, RPS6, RPS7, RPS8, RPS9, RRAS2, RSL1D1, RTN4, S100A6, S100A7, S100A8, SAMM50, SBSN, SCRIB, SENP3, SEPTIN10, SEPTIN11, SEPTIN7, SEPTIN8, SEPTIN9, SERBP1, SERPINB12, SERPINB3, SIPA1, SLC25A3, SLK, SMTN, SNRPD3, SNU13, SPECC1L, SPTAN1, SPTBN1, SPTBN2, SRP14, SRSF3, SSBP1, SVIL, SYNPO, TEX10, THRAP3, TMCO1, TMED9, TMPO, TNS3, TPM2, TPM3, TPM4, TPRN, TRIM27, TRIP6, TSPO, TUBA1B, TUBA1C, TUBA4A, TUBB, TUBB4B, TUBB6, TWF1, TXN, UPF1, VDAC2, VIM, VPS8, WDR18, YBX1, YPEL5, YWHAQ, YWHAZ, ZNF185, ZNF318, ZNF875
